Gene lists read by software from the paper's tables and supplementary files (Rummagene). Names were converted to human gene symbols, whatever the organism studied; row order is not kept.

Genes (10): BUB1B, ESPL1, GINS1, GTSE1, KIF18A, KIF18B, KIF23, NEK2, PRC1, TOP2A
Column: ijgm-15-8381.nxml--Gene
Caption: (PRC1), kinesin family member 23 (KIF23) and DNA topoisomerase II alpha (TOP2A) (Figures 6A–F **Table 3**)  Prognostic Values of Top 10 ESPL1 Co-Expressed Genes in HCC Based on Our Cohort(n=121)ESPL1LowHighGTSE1KIF18BBUB1BGINS1PRC1KIF23KIF18ATOP2ANEK2

Paper: PMC9717693
